Paper: PMC6969427 (part 4 of 5)
Source: Rummagene, which extracts columns of genes from supplementary tables. Genes are given as human symbols even where the study used another organism, and not in the table's order.

Column: 10020_2019_135_MOESM3_ESM.xlsx-IPF-Unnamed_1
Caption: Disease-specific DEGs (i.e., 1907, 1770, and 18**3**)  Additional file 3. The list of all gene symbols in candidate disease-specific modules
Genes (531): FMO2, SCNN1B, SECTM1, FZD5, DPT, OLFML2A, SPRING1, PARD6B, GYPE, PLIN5, DENND3, JPH4, MFAP3L, COL4A4, DDC, ZNF800, LRP4, LIFR, PTPRR, AQP4, ANO3, SPIRE1, TRMT44, PPP1R9A, ADGRD1, ARFGEF3, SUSD2, VEPH1, SCN7A, ESM1, TRIM58, DMRT2, GPRC5A, TSPAN15, ABLIM1, SLIT2, SERTM1, FXYD4, ICAM4, C1orf116, STARD13, INMT, CLIC5, TMEM178A, P2RY14, CSTA, ETV5, CCBE1, RAB17, MFSD2A, MICAL2, LNX2, ADRB2, BNIPL, IGFALS, SPACA4, SLC46A2, PTPN5, FMO5, ADGRV1, FGF12, UPK3B, FRMD3, ATP8A2, IL17D, CHRM3, TGM1, FOLH1, OPN3, ATP13A4, IHH, PSAPL1, LMO7, ETV1, BMP3, NPNT, ZNF385B, ANO1, GPC3, PALM3, RANBP3L, TMEM74B, VEGFD, MYADM, CA2, SPOCK2, TCAF2, STX19, RIMS4, CACNA2D3, CLDN18, OCLN, LAMA3, KLC3, SLC22A3, CAPN12, TMEM130, WNT7A, MAP1LC3C, MME, CES1, DNASE1L3, CCK, MATN3, C2orf72, EPB41L5, MCOLN3, KLB, SLC51B, SYNPO2L, GPM6B, RNF144B, MNDA, FAM167A, EIF5, RBFOX3, PLPPR1, SDR16C5, MDGA1, PDZD2, SCN4B, SOSTDC1, ATP5F1E, LPL, HMGCS1, HMGCS2, ENTREP1, USP53, GSTM5, GHRL, TBX4, PCDH9, PPP4R4, LMTK1, HCAR3, UNC13B, ZSCAN31, RGS9BP, PGAP1, LGALS4, NRGN, PLAG1, DCDC2, TOLLIP, PDK4, NRG1, SH3GL2, PCDHB9, GPBAR1, LRRN4, FBN3, CAVIN2, ATOH8, SLC19A1, F11, CDH10, RASGEF1B, IFI27, ESYT3, B3GALT2, PXMP4, ADARB2, MAB21L4, IL20RA, SEMA5A, C4BPA, MSMO1, CCN2, IL6R, EFR3B, HOMER1, P3H2, SLC6A13, NIM1K, PCARE, DOK7, ACADL, SLC2A12, OVCH2, EFCC1, SEC14L6, CYP3A5, OLIG1, SH3GL3, LRRN3, ADGRE1, CNTN6, LEPR, APLN, CDO1, ANGPTL7, SLFNL1, CADM1, CAB39L, SLC1A1, RTKN2, FGF9, ZNF365, OTUD1, KRT4, COL13A1, SFTA2, CPB2, ANXA3, PLEKHG6, PTPRK, TCF21, C1QTNF7, SH2D4A, SFTPD, FOXQ1, MAPK4, SHISA3, SULT2B1, AHNAK, NCAM2, VGLL3, DENND2A, RORC, SLC24A4, ARHGEF38, ICAM5, ZBED2, AGTR2, SGIP1, PKDCC, UACA, SYT15, TMEM139, MYH2, PPARGC1A, PCOLCE2, STX11, TNNC1, CDKN2B, LIPH, CDH19, L1TD1, APOH, DAPK2, AFF3, CST6, CYS1, CD83, CLCN4, HPCAL1, SESTD1, RGCC, CHML, WNT7B, ADRA1B, SPRYD7, PRR5-ARHGAP8, PER1, VSIG2, IQCN, AGTR1, ST6GALNAC5, DORIP1, EMP2, TSPAN13, TDRD9, HLF, ADGRB3, DACT2, CPAMD8, PAPSS2, COLGALT2, CEACAM21, PKD2L1, HMGCLL1, ARHGEF2, KIAA0408, CAV3, RADIL, ADAMTS8, ARF3, PEG10, GGT1, CHRM2, PHACTR3, SLC5A1, WNT11, CCDC68, SHANK2, INHBA, TRIL, WNT3A, CHIA, SEMA3E, MS4A15, C10orf67, SLC10A4, SLC1A7, LONRF3, CASP12, ALPL, ARHGEF26, PLCXD3, DUOXA1, TNNT1, GAL3ST1, ARAP2, DOCK9, TSPAN12, ACOXL, PLLP, ART4, ZNF577, PCSK9, IGSF10, SRRM4, KCNA4, FLRT3, HYAL1, DHRS2, CYP3A7, NOS2, CLEC12A, ZNRF3, PEBP4, RASGRF1, KCNN2, PGGHG, RAB11FIP1, THSD7A, RSPO2, ARHGEF28, SCUBE2, QDPR, WWC2, SAMD5, IL1A, FRAS1, MVB12B, CTNND2, ZNF441, LYVE1, ENPEP, CYP4B1, MGAT3, CITED4, LHX9, PLA2G1B, MLXIPL, DRD4, ADH1B, ATP8B3, AGER, ERBB3, CA4, FOXA2, IQSEC3, RIMKLA, CRTAC1, CARD11, CT45A1, SIRPB1, RSPO1, SYDE2, APOC2, PTPRQ, PI16, ORM1, CD36, KANSL2, CDH13, MAP2, ODAM, JPH1, CAV2, SLC19A3, CBS, PALM2AKAP2, PPP1R1B, ECHDC3, ANKRD29, COL6A6, RPS6KA1, VSIG10, SLC16A12, ELAPOR2, GGTLC1, ZFTA, OASL, LRRC36, RALGDS, PFKFB3, SPTBN1, MYRF, SYNDIG1L, FOLR3, EDN3, WASF3, CYP1A1, SLC26A9, CAMP, CSF3R, ADAMTSL3, ADAMTS17, FLYWCH1, MIA2, PAQR5, PLA2G12B, FREM3, DLC1, HRCT1, TENT5B, CAPN9, TJP2, DNM3, TMEM255A, TUFT1, SHISA2, MYO5B, ALS2CL, ARHGAP31, MMP24, CACNA2D2, DPP6, SGCG, FIBIN, CHI3L2, TGFA, GPRIN2, ASPG, ADGRF5, BDNF, GKN2, GRIA1, KANK4, HSD17B6, ACSM6, PTPN21, CAV1, LRRC19, GPD1, TTN, KCTD16, MINDY4, COL4A3, PACSIN3, ANKRD18B, GPA33, ANOS1, PHACTR1, SCAPER, BAIAP2, MTRR, SEC14L4, AGRP, CD5L, NCKAP5, BMP2, SVEP1, GGTLC2, NTNG1, MYO1A, CLIC3, AJUBA, HHIP, GLDN, IRS2, GRAMD2A, SCAI, DUOX2, BMPER, LDHD, SCEL, PVR, NLRP12, KLK5, NEDD4L, CT45A5, VEGFA, ZNF404, ABCG2, KCNJ12, SHROOM3, PCDHA12, TEX14, PRKCQ, ITLN2, FGD4, GPR158, CYP4Z1, MYOC, ASB9, ARHGEF4, KHDRBS2, PRAM1, FRY, VAPA, CCDC197, CDKL2, STARD9, KCNJ15, RNF182, TMBIM4, MTCL3, NEBL, CAMKK2, GPM6A, EVA1A, PRELP, CMPK2, RASGRP2, SLC39A8, OTULINL, REP15, CEBPA, ROR1, SLAIN1, TOP1, ABI3BP, FZD8, C1orf198, NINJ2, CELA2A, TSC22D3, CELA2B, SNX22, B3GNT8, LIMCH1, ORM2, ADTRP, GBA3, GDF10, CARD16, SFTPA1, PDE6A

Column: 10020_2019_135_MOESM3_ESM.xlsx-IPF-Unnamed_2
Caption: Disease-specific DEGs (i.e., 1907, 1770, and 18**3**)  Additional file 3. The list of all gene symbols in candidate disease-specific modules
Genes (449): MOGAT1, GIMAP6, TMEM38A, DPEP2, SYT13, LEFTY2, DOCK6, CCRL2, MICB, ARAP3, PTH1R, THBD, KLRG2, HPGD, HBD, BTNL8, P2RY1, DOK6, ABCC8, SRGAP2B, HSPA12B, EML1, FXYD6, CDC42EP2, SMAD9, FAM110D, NEFM, HIGD1B, FGD5, CNTNAP3B, TKTL1, SHE, PPP1R17, MYH1, FN1, MSX1, F8, TMEM204, RDX, GJA4, TARP, CDH5, FAM222A, CYP1A2, UNC13D, PCDHGB7, PHLDB1, RASL10A, HLA-B, FCN3, DNASE2B, PDGFA, TMIE, FKBP1A, GDPD3, TMEM140, IL32, GDPD5, WFDC1, PNMT, SH2D1B, PKNOX2, SLCO2A1, ADD1, HLX, DACH1, TGFBR3, ROBO4, CTSW, C1orf115, SH3BP5, WTAP, TNFRSF8, NOTCH4, HTR3C, NRG3, THSD1, SLC6A4, AFAP1L1, CITED2, CLDN11, CASKIN2, SLC14A1, SOX7, PER2, MAL, HEYL, RASIP1, ADGRL3, S100A3, ITGBL1, STXBP6, SYNE1, PRPH, PPP1R14A, JAM2, TMEM100, RGS18, SEMA3F, CLEC3B, NEO1, RFPL4A, ADORA2A, RAMP2, MXD4, GRAP, GJD3, EDA, SEMA3G, ST6GALNAC3, SIGLEC5, DKK2, PEAR1, MNMIP1, CD93, TAL1, IDO1, CLEC1B, GIMAP5, NMUR1, FAM162B, PDZK1IP1, EXOC3L1, TEAD4, EGFL7, SHROOM1, GATA3, SEMA5B, LIMS2, PRKCE, RBP2, PCDH17, BFSP1, ZDHHC14, HAPLN1, SASH1, FIGNL2, GJA5, SYN2, ULBP1, TBX5, DISP1, FGFR4, STARD8, EPHB4, PAG1, KLRC3, HBA2, GATA2, NKD1, TCAP, PRH2, TSPAN14, GPER1, EYA4, SIGLEC11, GPIHBP1, HAPLN2, TMEM26, TDRD10, ENG, ITGAD, APOL3, PTPRB, SSH2, HBG1, TBX3, SLC5A9, CTNNAL1, TNFSF10, ACSM5, HMBOX1, NOVA2, IL12A, TMSB15A, SMAD6, F2R, PLA1A, BEND4, PPARGC1B, LIM2, ARHGEF10, PAXX, RTN1, TRPC3, KCNMB4, APOL4, SSTR1, C1QTNF5, MGAT5B, NLGN4X, NXPH3, CTTNBP2NL, VEGFC, RIPPLY3, ATXN3, LAMC3, PPFIBP1, ADRB1, SP6, HSD11B2, CHST1, TXK, BATF2, PECAM1, GPX3, TOX2, FNDC5, KMO, USHBP1, EDNRB, NES, C11orf21, KCNJ5, TNFAIP1, MXRA7, GPR146, B3GALNT1, KCNK3, CD300LG, RXFP1, ARHGAP29, XCL1, RGS9, ANKRD1, FOXD1, AZGP1, TCEA2, RAPGEF4, FADS3, HOXA4, FGA, XKR6, LDB2, CRYBG2, TCF15, CLEC14A, OAS1, MAP4K2, IFIT2, ENHO, CX3CR1, EDN1, RETN, QRICH2, CLEC4M, PRICKLE1, RAPGEF5, PF4, WARS1, ADGRG2, GUCY1A2, KANK3, APOA1, FAM89A, AJAP1, C8B, ZNF541, GZMB, GJC2, SPTAN1, EXOC3L2, CLEC1A, ARRDC2, SPIN4, KDR, ADGRE3, ANO2, PALD1, FUT1, KLF2, GBP4, GARIN4, ADAMTS7, PRSS57, SHANK3, DEFA4, CREB5, NOX4, CLEC2B, CETP, RALA, SOX13, OSGIN1, SH2D3C, MYOZ1, FOXF1, DPRX, ARRB1, NRN1, MPIG6B, HECW2, EHD3, SHROOM2, KRT72, ZBTB16, IL18R1, ELN, COX4I2, TNS3, MBP, TPM3, RAMP3, ACVRL1, ACRBP, KIAA0040, NALCN, GABRB2, EGR2, ALAS2, INSC, CCM2L, TFF2, ALPK3, ANGPT1, MYH9, NETO2, QKI, GRID1, WFIKKN2, BTNL3, NHERF2, KLRF1, KCNK17, LIN7A, ZNF331, KCNAB1, CMTM5, IP6K3, PTCRA, CLDN5, NFE2, ARHGEF15, S1PR1, TMIGD2, AMIGO2, CD160, LTK, MAPT, TEK, GIMAP8, KLRC1, VWF, CD274, GP9, NOSTRIN, JCAD, TNNT2, IL7R, JAKMIP2, PDE1C, MYO10, CSF1, BMP6, FGFBP2, ZNF366, CRMP1, NDRG4, SMAD7, GRM8, OR2A42, LEFTY1, PRSS21, CASZ1, TRIM14, HSPB8, SERPINB9, NPR3, DHH, TIE1, LBH, TSPAN32, MLC1, CAMTA1, BCL6B, DAO, CALCRL, OBSCN, SLC47A1, HBM, BEX1, C20orf202, NEURL3, DEFA3, TEF, LYPD5, BEX5, PITPNM2, YTHDF1, TAAR2, PLEKHG1, MACF1, KLHL30, IRF1, HOXB5, PDGFB, HIF3A, MPP3, SEMA6A, ZNFX1, FLT4, DIPK1B, MYZAP, S1PR5, KL, KIR2DS2, ACE, KLRC4, DKK3, VIPR1, ITGA10, ID3, NPR1, KLRD1, BMPR2, ARVCF, HBQ1, KCNH6, BTN3A2, CCDC85A, GNLY, IL33R, NXF3, CD209, KCNA3, BTNL9, EFNB2, ESAM, PTN, SEPTIN4, ERC1, TMCC2, SH2D4B, LAMA4, TSPAN18, SHC2, CHRM1, CHST2, DLL4, BAALC, LGALS12, HEY1, HBB, ARHGAP6, PCDH12, ADGRL2, FAM124B, ENTREP2, FAXDC2

Column: 10020_2019_135_MOESM3_ESM.xlsx-IPF-Unnamed_3
Caption: Disease-specific DEGs (i.e., 1907, 1770, and 18**3**)  Additional file 3. The list of all gene symbols in candidate disease-specific modules
Genes (30): CEP85L, TGFBR2, POT1, SPATA13, DGKZ, NFIX, PLEKHM1, RORA, UTRN, MAP3K4, ABO, AFF1, PTPN14, TRIB2, TXLNG, MXI1, SP9, ZBED1, HOXA6, AKAP11, HUWE1, MYOF, EPS8, MBTD1, CDKN1B, H4C5, AFDN, ABL2, WWP2, EIF3C

Column: 10020_2019_135_MOESM3_ESM.xlsx-IPF-List_Of_Gene_Symbols_in_18_COPD_Modules
Caption: Disease-specific DEGs (i.e., 1907, 1770, and 18**3**)  Additional file 3. The list of all gene symbols in candidate disease-specific modules
Genes (17): CLN8, CBX3, SMURF1, ACP7, ASPNAT, ZC3H7B, TRIM66, WBP11, AKR1C4, ANO8, TRPC6, FGF2, PZP, GLIS2, FAM177B, TXNL4A, RPN2

Column: 10020_2019_135_MOESM3_ESM.xlsx-IPF-Unnamed_5
Caption: Disease-specific DEGs (i.e., 1907, 1770, and 18**3**)  Additional file 3. The list of all gene symbols in candidate disease-specific modules
Genes (17): RGS13, MEOX2, SLC45A3, ANGPTL1, CD1C, TPSAB1, FCER1A, CPA3, RAB44, RHEX, HPGDS, MS4A2, SEMA3D, MATN2, TPSD1, HDC, ECM2

Column: 10020_2019_135_MOESM3_ESM.xlsx-IPF-Unnamed_6
Caption: Disease-specific DEGs (i.e., 1907, 1770, and 18**3**)  Additional file 3. The list of all gene symbols in candidate disease-specific modules
Genes (10): EPSTI1, IFIT3, IFI44L, RSAD2, IFIT1, DDX60, SAMD9L, OAS2, XAF1, OAS3

Column: 10020_2019_135_MOESM3_ESM.xlsx-IPF-Unnamed_7
Caption: Disease-specific DEGs (i.e., 1907, 1770, and 18**3**)  Additional file 3. The list of all gene symbols in candidate disease-specific modules
Genes (16): LRRC25, FCN1, SIGLEC10, PIK3R5, LILRA2, CD300A, LILRA5, NCF1, LILRA4, ITGB2, P2RX7, ITGAL, LILRB3, HVCN1, LILRA3, SIGLEC7

Column: 10020_2019_135_MOESM3_ESM.xlsx-IPF-Unnamed_8
Caption: Disease-specific DEGs (i.e., 1907, 1770, and 18**3**)  Additional file 3. The list of all gene symbols in candidate disease-specific modules
Genes (20): S100A8, IL18RAP, PROK2, GLT1D1, CLEC4D, ADGRG3, S100A12, ARG1, APOBEC3A, CMTM2, VNN2, MMP25, S100A9, MGAM, FPR2, CXCR2, APOBEC3B, DGAT2, FPR1, CXCR1

Column: 10020_2019_135_MOESM3_ESM.xlsx-IPF-Unnamed_9
Caption: Disease-specific DEGs (i.e., 1907, 1770, and 18**3**)  Additional file 3. The list of all gene symbols in candidate disease-specific modules
Genes (17): TTC39A, TMEM255B, GOLT1A, MUC1, LGI3, NFIC, SFTPA2, FHDC1, RBPJL, SPATA25, NR0B2, FASN, SHISA8, PLA2G4F, MLPH, NCMAP, GPR152

Column: 10020_2019_135_MOESM3_ESM.xlsx-IPF-Unnamed_10
Caption: Disease-specific DEGs (i.e., 1907, 1770, and 18**3**)  Additional file 3. The list of all gene symbols in candidate disease-specific modules
Genes (184): NHS, EDN2, DSG3, C2CD4A, HAMP, HS6ST1, HDAC10, FBN2, APCDD1, KLK8, H4C12, TAS2R30, TTR, FAM153A, TM4SF19, RARRES1, RPS4Y2, F5, AHNAK2, MT1F, KRT6C, TTYH1, C4B, ELOVL2, IGSF9, MMP12, UGT1A6, BDH1, OGDHL, SHISAL2B, KLK6, TG, UPK1B, KREMEN2, KRT14, SLC22A16, FBXO32, IL11, CATSPERB, XAGE2, PCP4, MMP3, GAL, BCL11A, NMNAT2, DIO3, ACOT11, NGFR, CYTL1, RHPN1, GLIS1, AMTN, UGT2B15, ANXA10, SPRR1A, FBXO2, CEACAM6, RPS4Y1, MUC21, CLDN1, PDLIM4, CNIH3, RALGPS2, N4BP2, KCNK2, TMPRSS4, GADD45A, CNTNAP3, SERPINA3, CDKN2A, KRT8, B4GALNT4, COL9A3, SNTG2, NPTX2, SNX31, ARHGAP40, SPRR2A, GPR87, PLEK2, NCCRP1, ADGRF1, SRPX2, SPINK5, VSNL1, AQP5, CCL7, RUNX2, FAM90A1, STMN2, KRT5, CH25H, MTTP, PMCH, OSBPL3, BACE2, KRT6B, ANPEP, SERPINA5, BNC1, CD177, MEX3A, ARHGEF25, BMP7, LXN, GSC, SCARA3, C4BPB, LRRN1, SMOC1, MRPS25, S100A2, XDH, SYCE3, SERPINB5, GLB1L3, GALNT14, DEFB4A, DST, GSDME, LGALS7, LAD1, ASIC1, RUNX1, KRT13, PTPRH, NIPAL4, MMP10, TRPV6, WNT6, KCNN3, COX20, ALDH1A3, UGT1A8, BASP1, PABPC1L, CRABP1, LCN6, SGPP2, CEACAM1, PROC, PDE4D, ZNF738, KCNG1, TNS4, CEACAM3, SYT7, DSC3, BNIP5, MSI2, TMEM215, GPT2, BDKRB1, GADL1, DDIT4L, BDKRB2, CRIPTO, F12, CCL11, GREM2, PPP2R2C, RNF207, TMEM132C, CHL1, CEACAM7, H1-1, FUT3, LCN10, MCTP1, GALNT15, ADH4, SULT4A1, NKAIN4, KRT17, SPRR1B, KRT16, E2F8, PLEKHN1, ALG1, SMPX, DEFB124, ADAM28, MESP1, ITGB3

Column: 10020_2019_135_MOESM3_ESM.xlsx-IPF-Unnamed_11
Caption: Disease-specific DEGs (i.e., 1907, 1770, and 18**3**)  Additional file 3. The list of all gene symbols in candidate disease-specific modules
Genes (42): MCOLN2, LCK, KLRK1, CXorf65, CST7, CCL5, CD244, ICOS, PTGDR, NCR3, CD8A, RGL4, CD247, SCML4, SH2D2A, STAT1, ZAP70, GZMA, TAGAP, NLRC5, ZNF683, GCH1, IL18BP, CXCL9, CD6, KLRB1, IL2RB, TNFRSF1B, CXCL10, GZMH, FCRL6, IFNG, GZMM, CXCL11, ITK, PRF1, TBX21, AOAH, NKG7, GBP1, ETV7, SLA2

Column: 10020_2019_135_MOESM3_ESM.xlsx-IPF-Unnamed_12
Caption: Disease-specific DEGs (i.e., 1907, 1770, and 18**3**)  Additional file 3. The list of all gene symbols in candidate disease-specific modules
Genes (23): MOB1B, H4C4, ADAM11, RNF222, FOXB1, CNIH2, SFXN5, HMX1, GPR150, PPA2, KCNC3, CT47A11, HBZ, EN2, CISD3, LRP3, PNPLA2, AVP, UTS2R, SP8, TUSC1, ATG4B, KRTAP3-3

Column: 10020_2019_135_MOESM3_ESM.xlsx-IPF-Unnamed_13
Caption: Disease-specific DEGs (i.e., 1907, 1770, and 18**3**)  Additional file 3. The list of all gene symbols in candidate disease-specific modules
Genes (27): CD300LF, BCL2A1, DCSTAMP, ADAMTSL4, MARCO, SNX10, TREM1, RBP4, APOBR, NLRC4, ALOX5AP, SCD, PNPLA6, ACOT4, OSCAR, FABP4, MS4A14, SLC11A1, OLR1, STAC, MSR1, PLBD1, MCEMP1, FFAR4, PPARG, LTA4H, TCHH

Column: 10020_2019_135_MOESM3_ESM.xlsx-IPF-Unnamed_14
Caption: Disease-specific DEGs (i.e., 1907, 1770, and 18**3**)  Additional file 3. The list of all gene symbols in candidate disease-specific modules
Genes (23): MMP13, IVL, SPP1, COL7A1, LY6D, NSG1, ABCA12, CABYR, RIMS2, UCN2, CFB, FERMT1, SALL4, KRT6A, STRA6, CPNE4, MMP1, KCNH8, NMU, SYT12, CYP27C1, PADI1, PROM2

Column: 10020_2019_135_MOESM3_ESM.xlsx-IPF-Unnamed_15
Caption: Disease-specific DEGs (i.e., 1907, 1770, and 18**3**)  Additional file 3. The list of all gene symbols in candidate disease-specific modules
Genes (23): CIMAP1C, SOX17, KCNK7, ARC, FAM107A, NDEL1, STC2, SPRY4, LRRC32, DOT1L, CX3CL1, PXDC1, KLF10, LDLR, TCIM, DUSP6, SGK1, TMEM88, TAMALIN, SIK2, FSTL3, GPR4, CEMIP2

Column: 10020_2019_135_MOESM3_ESM.xlsx-IPF-Unnamed_16
Caption: Disease-specific DEGs (i.e., 1907, 1770, and 18**3**)  Additional file 3. The list of all gene symbols in candidate disease-specific modules
Genes (52): ALKAL2, IRAK3, MT1E, FOSL2, NNMT, RD3, SLC4A1, MT1M, SLC16A6, RPGR, MT1X, F2RL3, AKAP12, NFKBIA, KLF9, SLC38A2, MT1B, ZFAND5, ITPKC, ADM, MT1H, TNFAIP3, DPH3, NFIL3, MT2A, TIPARP, TFCP2L1, SNAI1, DEPP1, PIK3R3, RND3, MYC, CIT, CXCR4, ADAMTS4, RASD1, SLC19A2, APOLD1, NLRP3, GK, BAG3, PRDM1, NEDD9, SGMS2, MT1A, SLCO4A1, ADAMTS1, FOSL1, ITPRIP, TNFRSF10D, LONRF1, ERRFI1

Column: 10020_2019_135_MOESM3_ESM.xlsx-IPF-Unnamed_17
Caption: Disease-specific DEGs (i.e., 1907, 1770, and 18**3**)  Additional file 3. The list of all gene symbols in candidate disease-specific modules
Genes (31): TRAF3IP3, UBD, KLRG1, APOBEC3H, KLHDC7B, SLAMF1, CCR2, CCR7, DCANP1, LPAR5, IL4I1, INSL3, PACSIN1, SPIB, TIFAB, JAK3, P2RY8, SIT1, AIM2, LTB, CCR5, BTLA, PTPN7, ACAP1, CLEC10A, TIGIT, CD28, GPR18, CD84, FCRL3, SIRPG

Column: 10020_2019_135_MOESM3_ESM.xlsx-IPF-Unnamed_18
Caption: Disease-specific DEGs (i.e., 1907, 1770, and 18**3**)  Additional file 3. The list of all gene symbols in candidate disease-specific modules
Genes (13): KCP, TMEM238, SPRR3, KRT73, NYX, KRT81, TBC1D3, PGA3, LTB4R2, CD79A, STPG3, BCL2L15, WASHC2C

Column: 10020_2019_135_MOESM3_ESM.xlsx-IPF-Unnamed_19
Caption: Disease-specific DEGs (i.e., 1907, 1770, and 18**3**)  Additional file 3. The list of all gene symbols in candidate disease-specific modules
Genes (11): GNG13, TAF1L, WIPF3, UXT, LY6G5C, ST18, GOLGA7B, MMACHC, MUC5AC, SSBP3, SULT6B1

Column: 10020_2019_135_MOESM3_ESM.xlsx-IPF-Unnamed_20
Caption: Disease-specific DEGs (i.e., 1907, 1770, and 18**3**)  Additional file 3. The list of all gene symbols in candidate disease-specific modules
Genes (97): PCLAF, CCR1, RNASE6, KIF20A, CDCA5, CCNE1, IQGAP3, CDCA7, TYMS, LMNB1, MS4A6A, MYO7A, GATD3, CD1A, CDK1, BCAT1, GINS1, UNC5CL, FOXM1, P2RY6, HAVCR2, SMPDL3A, CENPW, UBE2T, RAD51, TMEM266, ANKRD22, CDT1, ROS1, CENPF, CKS2, HMMR, CDC45, FPR3, RMI2, ANLN, BUB1B, UTS2, PIF1, GPR34, CDKN3, CDCA2, ANGPTL6, DLGAP5, RAD54L, TROAP, SLC37A2, GINS2, DPP4, TNFSF13B, CENPA, CEP55, SULT1C2, CENPE, HJURP, EMB, BIRC5, TTYH3, SPC25, GPR84, LPCAT2, BMAL2, LOC389831, KIF15, UBE2C, KIF2C, RAB27B, SEC14L2, MND1, NDC80, E2F2, SPINK1, CENPU, VSIG1, ECE2, ZWINT, QPCT, COXFA4L3, CCL18, NUSAP1, NUF2, RAB42, MAD2L1, CYP2C9, RIMBP3, SMPDL3B, UHRF1, CDCA8, ASPM, TOP2A, TRIM59, PBK, MELK, CCNB2, TEDC2, TPX2, CAMK1D

Column: 10020_2019_135_MOESM3_ESM.xlsx-IPF-Unnamed_21
Caption: Disease-specific DEGs (i.e., 1907, 1770, and 18**3**)  Additional file 3. The list of all gene symbols in candidate disease-specific modules
Genes (48): KLHDC8A, RAB7B, FAM20A, PHLDA2, HS6ST2, FABP3, CHI3L1, ZBTB1, CYP27B1, FRMD5, EPHA10, MMP7, SLC1A3, TMEM217, PCSK2, ABCC3, SBSN, ASPHD1, PRSS2, LYPD1, LIPG, IGFL2, SORCS2, PLA2G7, SPOCD1, HABP2, WDR89, BAAT, SERPIND1, MROH2A, CDH15, HS6ST3, S100B, CLDN2, WNT10A, TNFRSF10C, MELTF, CTSE, HKDC1, GABBR2, COX11, SFN, PVALB, ZNF117, GDF15, KCNN4, DMBT1, IL1RN

Column: 10020_2019_135_MOESM3_ESM.xlsx-IPF-Unnamed_22
Caption: Disease-specific DEGs (i.e., 1907, 1770, and 18**3**)  Additional file 3. The list of all gene symbols in candidate disease-specific modules
Genes (107): ASPHD2, KNTC1, RHOH, JSRP1, AMPD1, SEMA6B, CLMB, PPIH, STAR, ZBTB32, PDK1, IGLL5, NEURL2, KCNK12, TNRC18, CD38, CLDN14, IL2RA, RAPH1, FLT3, MTHFD2, TXNDC5, PIM2, FCRL2, ECEL1, NLRP7, CD79B, DIPK1A, CCL19, FCRL1, IRF4, CHAC1, TNFRSF9, STARD5, HSH2D, TNFRSF6B, P2RX5, FCRL5, JCHAIN, SLC17A9, BLNK, SNAI3, ESR2, LILRB4, DPEP1, SEC24A, CD70, RBP5, TXNDC11, SLC25A45, RABEP2, DERL3, SCAMP5, IGLL1, HLA-DOB, PDCD1, TAS1R3, ZBP1, PPAT, CPNE5, FKBP11, EAF2, PLPP5, SPAG4, COL27A1, TNFRSF18, EIF2AK4, CD27, TNFSF14, TNFRSF17, IGFLR1, LAX1, MZB1, SLC2A5, PNOC, ADCYAP1, ABCB4, TIMD4, PTP4A3, CCL8, GLDC, MRAP, LDLRAD2, ANK1, FCRLB, HAPLN3, MEI1, SAMSN1, PSAT1, TTC22, PCSK1, VCAM1, LYG2, TNFRSF13C, TENT5C, IL23A, MYBPC2, ZNF215, SV2B, CA3, BATF, BFSP2, CCR10, ITM2C, POU2AF1, SLAMF7, SMR3A

Column: 10020_2019_135_MOESM3_ESM.xlsx-IPF-Unnamed_23
Caption: Disease-specific DEGs (i.e., 1907, 1770, and 18**3**)  Additional file 3. The list of all gene symbols in candidate disease-specific modules
Genes (23): PTPRC, CARD9, CSF2RA, SRMS, NEFH, PTAFR, DOK2, DNAJC5B, MPO, PLAUR, CD300C, TLR8, SIRPB2, SIGLEC14, HCK, SCIMP, FLVCR2, CRTAM, HK3, CEBPE, HLA-DQB2, ABCG1, SELPLG

Column: 10020_2019_135_MOESM3_ESM.xlsx-IPF-Unnamed_24
Caption: Disease-specific DEGs (i.e., 1907, 1770, and 18**3**)  Additional file 3. The list of all gene symbols in candidate disease-specific modules
Genes (12): PFKFB2, MUCL3, HPN, MYBPHL, SLCO4C1, RAP1GAP, LAMP3, LRRK2, SCTR, SNX25, ABCA3, SCN1A

Column: 10020_2019_135_MOESM3_ESM.xlsx-IPF-Unnamed_25
Caption: Disease-specific DEGs (i.e., 1907, 1770, and 18**3**)  Additional file 3. The list of all gene symbols in candidate disease-specific modules
Genes (37): CCDC136, ASB2, HSPB7, S1PR3, SLC2A4, DES, ACTG2, C3orf70, SCRG1, IGFBP5, JPH2, MYOCD, ITGA7, FLNC, IRAG1, ATP1A2, SORBS1, AK4, NEXN, GRIN2A, FOXL1, C14orf180, SACK1D, ITGB1BP2, ACTA2, MAP1B, HPSE2, REEP2, PLN, PGM5, LDB3, PPP1R3C, CNN1, ACAN, FBLIM1, PCDH7, SYNPO2

Column: 10020_2019_135_MOESM3_ESM.xlsx-IPF-Unnamed_26
Caption: Disease-specific DEGs (i.e., 1907, 1770, and 18**3**)  Additional file 3. The list of all gene symbols in candidate disease-specific modules
Genes (14): CPXM2, SCARA5, PDGFRL, PHYHIP, VIPR2, AADACL2, RSPO3, FAIM2, MGARP, GLP2R, LVRN, LRRN4CL, SFRP1, RGMA

Column: 10020_2019_135_MOESM3_ESM.xlsx-IPF-Unnamed_27
Caption: Disease-specific DEGs (i.e., 1907, 1770, and 18**3**)  Additional file 3. The list of all gene symbols in candidate disease-specific modules
Genes (7): USP9Y, GYG2, UTY, KDM5D, NLGN4Y, EIF1AY, ZFY

Column: 10020_2019_135_MOESM3_ESM.xlsx-IPF-Unnamed_28
Caption: Disease-specific DEGs (i.e., 1907, 1770, and 18**3**)  Additional file 3. The list of all gene symbols in candidate disease-specific modules
Genes (30): PRRG3, UPK3A, OR4C46, ZG16, ATG9B, KIFC2, SLC22A11, NPHS2, SUN5, PIRT, MS4A18, MAML3, PRY2, FLG, KALRN, GSG1, PI3, CSAG1, MAGEB1, PATE2, OTOG, SULT1C3, USP30, IGLON5, SPMAP2, FOXR1, MAGEC1, TBC1D32, EPB41L1, ST3GAL4

Column: 10020_2019_135_MOESM3_ESM.xlsx-IPF-Unnamed_29
Caption: Disease-specific DEGs (i.e., 1907, 1770, and 18**3**)  Additional file 3. The list of all gene symbols in candidate disease-specific modules
Genes (816): STAC2, HSD17B13, SIX1, GOLGB1, C9orf152, CHRNA7, TCN1, RAB36, CCDC13, DNAAF19, CCDC66, KIAA1217, SPEF2, DEUP1, FA2H, CFAP100, ODF2L, WDR86, SERPINB13, LMOD1, ANKK1, SRGAP3, UAP1, SPDEF, DLEC1, SUSD4, NPM2, TPPP3, CCDC34, TF, RFX2, LMO3, CLDN8, NEK10, CCNA1, RBM20, LRRC46, CCDC78, NECTIN4, DRC7, CHST6, NME5, NRG2, TRIM2, SLC4A5, KLK12, B9D1, NCS1, PACRG, FAM81B, TEKT3, TUBAL3, C12orf75, FAM81A, ANKRD65, ZNF750, EFHC1, ENPP3, CFAP58, ASB5, DYDC1, STOML3, FAM161A, CFAP90, CCDC39, PSCA, RBM4B, GON7, CCNO, ACHE, LRTOMT, CFAP141, PLIN4, RAB26, TMEM45A, ZNF165, RIIAD1, SPATS1, FHOD3, EFHD1, RGS22, DNAH12, RSPH14, CFAP96, PPP1R36, C11orf16, HES2, CCDC89, ERICH5, HSP90AA1, SLC16A9, BTBD16, ZMYND10, MEIG1, KCNB1, CYP2F1, DNAI7, CFTR, CLMN, SPAG17, RSPH4A, LRRC56, PIERCE1, EFHC2, CAPS, MYB, CNGA3, KCNMA1, CCDC60, PROM1, DNAI1, NTRK3, MAT1A, LIAT1, ELF5, SLC7A2, ALOX15, TTLL6, FCGBP, LKAAEAR1, PITX1, ALDH1L1, ABCA13, AK9, PAK6, ENTPD8, DNAH6, WDR38, ALDH3A1, SCGB3A1, CFAP45, CFAP57, PGCKA1, FRMPD2, FBXO15, ABCA5, PPP1R42, LTF, SPATA18, CYP2A7, GSTA2, HILPDA, TMEM190, FGF14, CAPSL, ADGRB2, DNAH9, CD24, EYA1, SPOCK3, DCDC2B, TTC29, SCGB2A1, C6orf118, DRC3, MPPED2, LRRC23, DNAH1, PAIP2B, APOD, CCDC30, CP, HSD17B2, INAVA, H2AC8, DYNLT5, ACCSL, NTN1, NUDT4, RIPOR2, CFAP119, TMEM45B, SLIT1, SLFN13, NKX6-2, TMEM232, NELL2, PRDM8, CALCA, RSPH9, GJB4, CNTN3, VTCN1, TNNI2, LDLRAD1, CFAP206, ATP6V0A4, SANBR, GRIN3B, C2orf81, ERLN, CXXC4, CFAP70, DNAH11, CCDC191, IRF5, ELF3, CETN2, MAP1A, CEP83, ACTA1, SPACA9, WFDC2, LRRC18, IGFBP3, ACSBG1, ASTN2, B3GNT3, CPEB1, STK33, RBM24, PRRT3, ST6GALNAC1, HSPA4L, CLXN, CFAP184, DRC9, CFAP74, DRC1, PENK, FOXJ1, EPPK1, CFAP299, HSPH1, LEKR1, GJB5, UBE3D, HNF1A, AGBL4, DZANK1, IL5RA, TJP3, FAM229B, GDA, ODAD4, CACNG6, CRIP1, CIMAP3, LAMC2, CCDC146, DNAH7, PRMT8, ZBBX, LRRIQ3, PLEKHS1, CERKL, SOX2, SLC4A4, FOXC1, NAT1, IQUB, ESPN, TSPAN11, HS3ST1, KCNMB2, S100P, VWA5B2, TSPAN8, FOXA1, MYLK3, CWH43, IL22RA1, FNDC11, METRN, TSPAN1, SPA17, WFDC6, FLACC1, CELSR1, CHGA, CFAP144, ODAD3, FBXL13, GPR135, CD164L2, FAM221A, KRT80, FAM3B, CFAP126, PNMA8A, CAPN13, CSMD1, TSPAN6, CFAP221, SPEG, CNGA4, ARMH1, MYH11, CD207, DNER, PLG, MIA, GOLGA6L10, C22orf23, CEP19, CFAP52, CABCOCO1, SOWAHA, LRRC43, TMEM231, RBKS, CYP2J2, FBXW9, DNAAF11, PLPP2, RYR3, SAXO4, PPP1R14C, DYNC2H1, RPGRIP1L, GLB1L, BBOX1, LCN2, HMGB3, SNCAIP, TIMP4, CCDC190, OVOL2, GOLM1, CATSPERD, PIP, STEAP3, DNAAF3, AMPD3, SAA4, SERPINI2, SCGB3A2, MLF1, OTX1, GAS2L2, ERICH3, ARMH4, SPATA17, CAPS2, MYCL, CCDC160, CCDC170, KRT15, RHPN2, AKR1B10, PTPRT, STYK1, CFAP300, PTPRZ1, LRRC49, CCDC24, RABL2A, KPNA7, WEE1, DRC12, MOCOS, CENPM, WNK2, CARD14, HOATZ, CES4A, CUBN, SERPINB4, CAPN5, OSBPL6, ATP2C2, EFCAB10, KIF19, DPCD, FAM221B, CATIP, ALDH3B1, C6, PCSK4, C1orf87, C22orf15, CLIC6, HCN4, FAM169A, LPP, MYOM1, SEC14L3, AXDND1, TTLL9, TEKT2, FUT2, HMGN5, ODAD2, MB, DYNLT4, MUC6, INHBB, LRRC34, CLHC1, NXF2, VWA3A, KIF21A, CFAP44, CKMT2, FBXO16, ARMC3, PRR29, RIMS1, TBX1, VWA2, DYNLT2B, DRC2, FAM216B, REEP6, ENPP5, MOK, PLA2G10, COL4A6, DOC2A, DSCAML1, VSTM2L, APOBEC4, KATNAL2, DZIP3, CSH1, SAXO2, SYTL3, DNAJA4, KLK13, EYA2, NTS, AKR1B15, ADORA2B, SPATA4, CCDC40, DQX1, KCTD1, MCF2L, AGBL2, KCNJ16, BEST4, CEP290, UGT8, TUBB8, ERN2, CRISP2, EFHB, BIK, KIF3A, C1QTNF8, CCDC81, PKIB, MAPK10, GRAMD2B, SERPINB3, FAM47E, RAD54B, NBEA, EHF, IQCK, MUCL1, ROPN1, HHLA2, RHOV, NWD1, RGS7BP, LRATD1, SLC44A4, CFAP107, FHAD1, MORN3, MYCBPAP, TRIM29, ENTPD2, SLC52A1, LRP11, EVA1C, LEP, DNAI4, RERGL, FXYD3, KIF6, PAX9, ECT2L, DNAI2, BCO2, ADH7, PRSS12, CDHR4, PRR7, SACK1F, LRRC61, GPR162, CFAP251, EFNB3, PFN2, DNAH10, DNAJB13, SAA1, SPEF1, SLITRK6, FBXW10, UBXN10, ANKFN1, FGFR3, NUP62CL, TEX26, EFCAB12, NSUN7, CCDC74B, TMEM212, TRIP13, TFF3, PDE4DIP, CIMIP1, CTXN1, ANKUB1, GLI2, CHP2, HRK, SPAG6, MUC5B, LRP8, HS3ST6, ZNF334, SYT8, RAMP1, ATF7IP2, PLEKHG7, LRGUK, DNAAF1, PPIL6, TRIM31, ITGB4, LCA5, BCAS1, SOX9, CCDC33, CFAP276, CXCL17, BPIFB1, PRIMA1, CALML4, VWA3B, DAPL1, CFAP95, TMEM213, HYDIN, DZIP1L, GGT6, SLC2A1, MET, IQCH, CEP41, CYP4X1, EFCAB6, CRISPLD1, MUC15, DNAAF4, ZFHX2, STRBP, PIH1D2, RIBC2, RTN4RL1, DTHD1, KRT23, CXCL6, SNTN, KLHL32, NME9, ANKRD42, STOX1, E2F7, PCP4L1, FANK1, CFAP43, DRD2, BAIAP3, CFAP73, CDHR3, AADAC, KLK10, C20orf96, NPAS2, ELAPOR1, ATP12A, DRC11, ENKUR, TEKT1, SLC51A, STAG3, MROH9, CAPN8, DNAAF6, SIX4, TMEM61, C8orf34, ARHGAP39, SERPINB11, CFAP47, CFAP46, TTC16, RADX, ADGRA1, CRYM, CFAP210, LRRIQ1, SERPINA6, LYNX1, FGFBP1, LGR4, CYP2A13, AKAP14, CCDC17, SORD, TMEM63C, OXTR, SLC47A2, ROPN1L, CLCA2, DRC5, NRG4, ELL3, MUC20, BPIFA1, TTC12, CFAP53, LGSN, DNAH2, RIBC1, SLC22A4, KCNRG, CLDN3, CIMIP2B, KLHL6, SLC4A11, DAPP1, EPN3, TSGA10, RSPH10B, CCDC180, LRRC73, MORN2, RSPH1, SPMIP6, GSTA3, IFT38, DNAH5, DHRS9, ANKMY1, POU2AF3, C7orf57, BBOF1, PKP2, KLHL13, SLC4A8, CCDC125, DMRTA2, CIBAR2, PRUNE2, LOXL4, CCDC157, DNAAF8, FBXO36, PSD3, GPX2, CHST9, RHBDL2, CLTRN, CFAP157, KLHDC9, GJB3, DAW1, FRMD1, SLC27A2, SAA2, CLDN24, SLC23A1, PTCHD1, AGR3, TMPRSS7, TMEM154, ANXA8L1, GPR12, BTC, TOGARAM2, LY6H, ITGB8, MSMB, CIMIP6, CFAP20DC, TMC4, MDH1B, OSCP1, ZG16B, CLDN22, SPAG8, TMC5, TEKT4, WNT5B, ARMC2, CFAP91, SRD5A2, TTLL10, TMEM52, DNAJC12, LCA5L, IFT56, SSUH2, SLITRK3, MUC4, PLIN1, DRC10, CCDC148, AGR2, SPAG16, ANXA13, TSPAN19, PGM2L1, CC2D2A, DYDC2, CCDC181, CDS1, ELMOD1, CLDN10, TXLNB, CIMIP2C, GSTA5, CKMT1A, PCDH20, MAP6, FOXN4, PRR18, ZFR2, MORN5, NHLRC4, GRHL1, ANKRD36, ADGB, PLPPR3, GLB1L2, CHRFAM7A, CFAP77, FAT2, AK8, SLC25A27, ALDH1A1, NALF2, KIF24, RPS23, DYNLRB2, AK7, FABP6, MS4A8, AQP3, CFAP161, ODAD1, CFAP65, C10orf95, MORN1, CRACDL, INTU, PRSS22, RECQL5, PTGFR, GCNT3, GABRB3, SLC6A16, NTF3, CFAP263, CNTD1, PNLDC1, ABHD12B, EBPL, CFAP54, SCGB1A1, TSNAXIP1, DNAH3, NGEF, CYP24A1, AQP10, PSPH, LRRC71, SUSD5, IGFBP2, CFAP61, NEK11, TTC21A, TESMIN, DDX3Y, ZNF474, SVOPL, MAK, DNAI3, TRPV4, CEP126, GPR20, LRRC10B, DSP, MARCHF10, MNS1, GALNT6, VSIG8, NTF4, C1orf141, CLGN, NPHP1, PERM1, DLK2, COL28A1, IGFBP6, AMY1C, GJB7, ZMYND12, TNNT3, IFT81, DCDC1, MAP3K19, DRC8, TDRD6, MUC16, IYD, CDH26, PLAC8, ERP27, WDR54

Column: 10020_2019_135_MOESM3_ESM.xlsx-IPF-Unnamed_31
Caption: Disease-specific DEGs (i.e., 1907, 1770, and 18**3**)  Additional file 3. The list of all gene symbols in candidate disease-specific modules
Genes (13): FDCSP, CXCR5, FCMR, CXCL13, FCRLA, CR2, TLR10, CD19, ADAMDEC1, MMP9, VPREB3, MS4A1, BLK

Column: 10020_2019_135_MOESM3_ESM.xlsx-IPF-Unnamed_32
Caption: Disease-specific DEGs (i.e., 1907, 1770, and 18**3**)  Additional file 3. The list of all gene symbols in candidate disease-specific modules
Genes (307): SFRP2, PRG4, SCG2, SCG5, MEDAG, PAPPA, LHX6, HOXC4, MFAP2, CGREF1, SYTL2, ESPNL, CMA1, GLT8D2, COL3A1, CLEC4G, ANGPT2, IGF1, NALF1, MMP14, ZKSCAN7, HIF1A, ADAMTS5, PLXDC1, CTSG, SLIT3, PYCR1, HR, CADM3, KCND3, SLC39A14, CSGALNACT1, THBS4, MAGED4B, CCL17, SYNJ2, FAM13C, VWA1, CTSK, WNT5A, CERS1, SLC4A3, DIRAS1, WT1, FLRT2, KDELR3, ZNF521, OLFML2B, GLI1, UCHL1, SULF1, OAF, LAMP5, MOXD1, TGFB3, ADGRL4, ADORA1, LRRC17, SSC5D, PDE1A, CCDC28B, MMRN1, TRPM6, MEX3B, ADAMTS16, DCLK1, SMTNL2, COL10A1, FNDC4, FST, CBLN4, ADAMTS18, RET, SPATC1L, NT5DC2, VWC2, GEM, ZNF469, C1QTNF3, FZD10, CXCL14, TMEM132E, CHST8, ATP1B2, IL13RA2, FAP, F13A1, RUNDC3B, PLPPR4, COL17A1, PGF, TRIM36, IGDCC4, SDK2, NR5A2, CXCL5, EMID1, COL1A2, LOXL2, C1S, PI15, ADAM23, PLXNA4, ISLR2, POSTN, ADRA2A, SHC3, TNFAIP6, OLFM1, STEAP2, COLEC11, PLTP, CILP, FJX1, DLX5, TMEM158, TSPO2, STEAP1, LMF1, GJB2, PAMR1, P4HA3, FOLR2, CEMIP, IER5L, ADAMTSL1, FAM43B, CYP7B1, KCNE4, PRRX2, TMEM59L, ROR2, PDGFD, CDH2, LINGO1, ADAM12, IL17RD, SERPINE2, SYPL2, CTHRC1, PDE10A, EGFLAM, PDE7B, ADAMTS9, AOX1, TYRP1, BOC, ASTN1, MMP2, COL15A1, ZNF385D, TWIST1, ISM1, BRINP3, IGFBP4, PLA2G2A, SFRP4, TNC, HOXC6, DEPTOR, CPXM1, TMEM229A, PIEZO2, CHSY3, HTR2A, SH3PXD2B, CD248, PLVAP, LRRC4C, SYNDIG1, CRLF1, EPHA3, FMO1, VAT1L, LRRN2, LILRB5, GRIN2C, GGT5, MEOX1, CFHR3, C7, FKBP10, TUBB3, SPOCK1, COL5A1, LTBP1, BHLHE22, CRABP2, GFRA2, CPZ, CCL14, VWCE, TNN, GNAO1, GPX8, CPNE7, CLMP, THBS2, CACNA1G, OSR2, CPT1C, DIRAS3, SMOC2, KIF26B, PODNL1, CCL13, CHRDL2, FBLN2, CCDC178, TM4SF18, CYP1B1, SNAP25, CAPN6, MMP11, TPBG, CFI, MYO16, NELL1, ABCB1, DOK5, AGT, NOVA1, DLG2, NCAM1, COL6A3, SLC35F2, CCDC80, TDO2, NRXN2, DIO2, ACKR1, CDH3, MYRIP, PTGER1, CERCAM, CD163L1, CILP2, ADAMTS14, NRK, PLAU, MXRA5, FREM1, GREM1, GASK1A, OSR1, PTGFRN, PRRX1, MLLT11, SERPINF1, ASPN, BMP4, LDLRAD4, HTR2B, GASK1B, KRT222, BCHE, ENTPD1, GFRA1, THY1, CRISPLD2, FGF7, FNDC1, SHISAL1, EPHB2, BNC2, COL5A2, ATP8B4, FCGR2B, CALB2, RGS5, SKIDA1, EDA2R, ITGA11, CCL21, S1PR3, COL24A1, BEGAIN, FHL2, IGFN1, SNAI2, MYCN, DPYSL4, CBLN3, COMP, ENC1, SLN, SSTR2, VCAN, NAV3, PODN, LRRC15, OGN, MTHFD1L, TUBB2B, TIMP1, C1QTNF9, LGI2, COL1A1, CFH, EBF3, LUZP2, HMCN1, F2RL2, FBN1, COL14A1, TSHZ2, CXCL12
